Paper: PMC7472674
Gene lists read by software from the paper's tables and supplementary files (Rummagene). Names were converted to human gene symbols, whatever the organism studied; row order is not kept.

Column: 15010_2020_Article_1516.nxml--Compounds_name
Caption: Identification of potential drugs for SARS-CoV-**2**  Literature searched, and expert opinion derived small molecules, which modulate SARS-CoV-2 [131]Data are taken from Gordon et alValproic acidCSNK2A2COMTPTGES2NDUFsGLAIMPDH2MARK2/3ABCC1LARP1FKBP15FKBP7/10SIGMAR1NEK9JQ1BRD2/4HDAC2SIGMAR1TMEM97PRKACADNMT1LOXDCTPP1MARK3, TBK1F2RL1LARP1EIF4E2/HNUPsRAE1CEP250CUL2Ternatin 4TranslationViral TranscriptionER protein processingCell entryMitochondrial ribosome
Genes (17): CEP250 NEK9 CSNK2A2 HDAC2 DCTPP1 PTGES2 IMPDH2 LOX PRKACA COMT SIGMAR1 F2RL1 GLA CUL2 ABCC1 DNMT1 LARP1
